Gene lists read by software from the paper's tables and supplementary files (Rummagene). Names were converted to human gene symbols, whatever the organism studied; row order is not kept.

Genes (79): NME2, COL1A1, MET, CLDN7, MYC, METAP2, SERPINE1, SERPINB5, JAG1, MAP2K4, SRC, CDH2, CD82, COL6A1, HMGB1, CTSK, CSF3, CCNE2, CXCL1, SYK, MMP1, NF2, MMP14, CXCR4, NME1, KLRC2, MMP11, CCN2, IL13RA2, TIMP1, PDGFA, TP53, TIMP3, CXCL12, KYNU, PAX5, DRG1, CCR7, ID1, CDH1, CTSD, CSF1, FLT4, MAP2K7, TGFB1, EREG, ANGPT1, TNC, PTGS2, FGF8, CASP8, TIMP4, MAP2K5, CTSB, COL4A2, SPP1, ALDH3A1, NEDD9, SOX4, HIF1A, CD44, ADAMTS1, CDH11, RUNX1, CST7, MMP2, CXCR6, LTBP1, ISG20, MCAM, MMP10, KISS1, TIMP2, TFF1, ANGPTL4, VEGFA, SPARC, CTSL, IGFBP7
Column: 42003_2020_933_MOESM5_ESM.xlsx-Figure_5-Unnamed_1
Caption: the RIP-seq and RNA-seq data are deposited at Gene Expression Omnibus under accession number GSE1295**3**  Supplementary Data 3

Paper: PMC7181695
